Paper: PMC6482259
Source: Rummagene, which extracts columns of genes from supplementary tables. Genes are given as human symbols even where the study used another organism, and not in the table's order.

Column: fendo-10-00236.nxml--Factor
Caption: biology are many more; a list of the most important ones is presented in **Table 2**  Secreted and membrane-bound immune factors promoting osteoclastogenesisRANKLOPGM-CSFTNFαIL-1α,−1βIL-7IL-8IL-11IL-23IL-34ProstaglandinsSOFATIL-6IFN-γIL-17AIL-15
Genes (9): IL11 IL15 IL17A IL34 IL6 IL7 THNSL2 TNFRSF11B TNFSF11
